Paper: PMC6781611
Gene lists read by software from the paper's tables and supplementary files (Rummagene). Names were converted to human gene symbols, whatever the organism studied; row order is not kept.

Column: ol-18-05-5063.nxml--Gene
Caption: variants. The coverage details of these synonymous mutations are described in Table SV. In **Table V**  Novel intronic variants observed in atypical choroid plexus papilloma tumorERBB4RETFGFR1FGFR3PMS1aPMS1PAX3SDHALIFRPDGFRBMAP3K7PRKDCBRD3, LOC100130548bWT1cAKT2SMARCB1
Genes (13): AKT2 ERBB4 FGFR1 FGFR3 LIFR MAP3K7 PAX3 PDGFRB PMS1 PRKDC RET SDHA SMARCB1
